Paper: PMC9386429
Gene lists read by software from the paper's tables and supplementary files (Rummagene). Names were converted to human gene symbols, whatever the organism studied; row order is not kept.

Column: Table_2.xlsx-uniCox-id
Caption: The names of the repository/repositories and accession number(s) can be found in the article/ **Supplementary Material**  Click here for additional data file
Genes (77): ADCYAP1R1 AGTR1 AKT3 ANGPTL1 AR BACH2 BDNF BID CCR8 CER1 CGB5 CGB7 CHGB CMTM5 CSRP1 DES EPO F2RL1 FABP4 FGF2 FGF8 FGF9 FGFR1 GAL GDF5 GNAI1 GRP HAMP HTR3A IL13 IL23A IL36R ILK KL LCN1 LCN12 LEP LHB LTB4R MAPT MC1R NGF NGFR NOS1 NPR3 NRG2 NRP2 NTF4 OXTR PAK3 PCSK2 PENK PGR PLCG2 PLXNA3 PMCH PTGDS PTGER2 PTGER3 PTH1R S100B S100P SCG2 SEMA3E SHC4 SLC22A17 SLIT2 TACR1 TNFSF12 TPM2 TSLP UCN UMODL1 VEGFD VGF VIP VIPR2

Column: Table_2.xlsx-multiCox-id
Caption: The names of the repository/repositories and accession number(s) can be found in the article/ **Supplementary Material**  Click here for additional data file
Genes (32): AKT3 ANGPTL1 BACH2 CCR8 CER1 CHGB EPO F2RL1 FABP4 FGFR1 GAL GNAI1 GRP HAMP IL23A LCN12 PAK3 PLCG2 PLXNA3 PMCH PTGDS PTGER2 PTGER3 S100P SCG2 SHC4 SLC22A17 TPM2 TSLP UMODL1 VEGFD VGF
